Gene lists read by software from the paper's tables and supplementary files (Rummagene). Names were converted to human gene symbols, whatever the organism studied; row order is not kept.

Genes (21): GPX1, GPX2, GPX3, GPX4, MSRB1, SELENOF, SELENOH, SELENOI, SELENOK, SELENOM, SELENON, SELENOO, SELENOP, SELENOS, SELENOT, SELENOV, SELENOW, SEPHS2, TXNRD1, TXNRD2, TXNRD3
Column: mmc1.docx-0-Genes

Genes (10): GPX1, GPX2, GPX3, GPX4, HK2, MT-CO1, TFAM, TXNRD1, TXNRD2, TXNRD3
Column: mmc1.docx-1-Genes

Paper: PMC12869205
